Paper: PMC13602706
Source: Rummagene, which extracts columns of genes from supplementary tables. Genes are given as human symbols even where the study used another organism, and not in the table's order.

Column: 12864_2026_12878_MOESM1_ESM.xlsx-TS4-Table_S4_protein_coding_geens_mapped_by_the_gene-mapping_SNPs_in_European_cohort_GRCh37
Genes (88): DUSP23, UNC119B, KCNJ9, OR10Z1, PXN, BICDL1, CD1A, IGSF9, RNF10, OR6N2, CABP1, MORN3, OR10K2, SETD1B, P2RX7, C12orf43, AK4, CFAP45, OR6Y1, RHOF, ACKR1, OR10J5, IGSF8, PSMD9, CD1E, FCER1A, FCRL1, CD1C, HNF1A, CADM3, P2RX4, GCN1, ACADS, IFI16, LEPROT, OR6N1, GATC, COQ5, DYNLL1, FCRL2, PYHIN1, FCRL3, OR6K6, FCRL6, DNAJC6, RAVER2, SLAMF6, OR10T2, MNDA, SIAH2, SLAMF8, ANGPTL3, CACHD1, SIRT4, GADD45A, TAGLN2, ATG4C, SPPL3, SLAMF9, OR6K3, APCS, FCRL4, POP5, INSL5, CAMKK2, LEPR, SRSF9, VOPP1, PEA15, COX6A1, KCNJ10, MLEC, KIRREL1, EFCAB7, PIGM, DYNLT5, CD1B, CD1D, OR10J1, AIM2, OASL, OR6P1, SLAMF1, CD84, SGIP1, TRPM4, CRP, PDE4B

Column: 12864_2026_12878_MOESM1_ESM.xlsx-TS4-Unnamed_1
Genes (90): P2RX4, GATC, CRP, KIRREL1, ANGPTL3, FCRL1, BICDL1, RAVER2, OR10J5, CD1E, CACHD1, SRSF9, CD1D, OR6N2, PIGM, SLAMF9, FCER1A, OR6N1, COX6A1, OR10X1, CD1A, CFAP45, SIAH2, CAMKK2, DYNLT5, OASL, POP5, EFCAB7, CADM3, DYNLL1, AK4, INSL5, CD84, UNC119B, OR6K3, LEPR, GADD45A, GCN1, OR10J1, OR10T2, APCS, TRPM4, SGIP1, ACKR1, PDE4B, PXN, OR6K6, PYHIN1, SLAMF1, TAGLN2, MLEC, FCRL2, KCNJ9, IFI16, IGSF9, SIRT4, SLAMF8, FCRL3, CD1B, MNDA, SETD1B, PSMD9, ORAI1, COQ5, OR10Z1, HNF1A, P2RX7, KCNJ10, SPPL3, VOPP1, RHOF, RNF10, SLAMF6, AIM2, FCRL6, LEPROT, IGSF8, ACADS, OR6Y1, DNAJC6, OR6P1, CABP1, C12orf43, PEA15, ATG4C, OR10K2, DUSP23, MORN3, FCRL4, CD1C

Column: 12864_2026_12878_MOESM1_ESM.xlsx-TS4-Unnamed_8
Genes (91): ATG4C, CD1A, CRP, ACKR1, GADD45A, DYNLT5, OR6Y1, KCNJ9, SLAMF9, CD1D, SLAMF8, OR6P1, TRPM4, COQ5, FCRL4, OR10K2, CACHD1, CD1B, DNAJC6, ACADS, OR10J5, OR6K6, RAVER2, CAMKK2, LEPR, SLAMF6, INSL5, HNF1A, MNDA, FCRL2, PEA15, PYHIN1, CADM3, OR6K3, SIAH2, POP5, FCER1A, APCS, PIGM, PSMD9, P2RX7, ANGPTL3, AIM2, MORN3, PDE4B, SGIP1, LEPROT, FCRL6, FCRL3, GATC, SIRT4, IGSF8, VOPP1, TAGLN2, OR10X1, RNF10, OR6N2, SRSF9, FCRL1, CD84, CABP1, DYNLL1, P2RX4, MLEC, GCN1, UNC119B, C12orf43, DUSP23, ORAI1, OR10T2, CD1E, CD1C, IFI16, OR10Z1, EFCAB7, KIRREL1, KCNJ10, BICDL1, OR6N1, OASL, SLAMF1, IGSF9, RHOF, PXN, SETD1B, CFAP45, OR10J1, SPPL3, AK4, COX6A1, FNDC3A

Column: 12864_2026_12878_MOESM1_ESM.xlsx-TS9-Table_S9_protein_coding_genes_mapped_by_the_gene-mapping_SNPs_in_multi-ancestry_cohort_GRCh37
Genes (105): OR6P1, PYHIN1, FCRL4, CD84, CD1A, ZNF225, SLAMF9, KCNJ9, DYNLL1, P2RX4, CABP1, OR10Z1, TRAPPC6A, CFAP45, CADM3, STAB2, FCER1A, ANGPTL3, PSMD9, KIRREL1, KCNJ10, LEPR, ATG4C, DUSP23, CD1D, VOPP1, PIGM, APOE, CRP, SLAMF1, FCRL6, OR10J5, CLPTM1, GCN1, COX6A1, OR6Y1, PVR, HNF1A, APOC2, GADD45A, SRSF9, CACHD1, RNF10, COQ5, SLAMF8, OR10K2, APOC1, SETD1B, TOMM40, OASL, GATC, CD1B, CLASRP, MORN3, DNAJC6, POP5, KDM2B, SGIP1, INSL5, SLAMF6, SIAH2, FCRL2, NECTIN2, APOC4, TRPM4, SIRT4, FCRL3, PDE4B, CD1E, MNDA, FCRL1, LEPROT, OR10J1, AK4, APCS, ACKR1, OR6K3, BLOC1S3, CD1C, PXN, OR6K6, ASCL1, IGSF8, EFCAB7, MLEC, ACADS, NKPD1, PEA15, PAH, AIM2, UNC119B, IGSF9, SPPL3, BICDL1, OR10T2, OR6N2, DYNLT5, C12orf43, IFI16, RHOF, OR6N1, P2RX7, TAGLN2, CAMKK2, RAVER2

Column: 12864_2026_12878_MOESM1_ESM.xlsx-TS9-Unnamed_1
Genes (107): PSMD9, STAB2, PAH, BICDL1, P2RX7, TRPM4, HNF1A, CAMKK2, ZNF225, SLAMF6, CRP, LEPROT, SIAH2, PXN, CD1A, APOC2, FCRL3, SLAMF9, APOC1, COX6A1, OR6Y1, FCRL2, IGSF8, TRAPPC6A, ACADS, OR10K2, FCRL4, PEA15, OASL, DUSP23, P2RX4, FCER1A, NKPD1, KCNJ10, SLAMF8, ASCL1, CD1E, POP5, PIGM, CD84, DNAJC6, MNDA, CLASRP, AK4, AIM2, VOPP1, CD1C, CABP1, C12orf43, CD1B, PDE4B, APOC4, BLOC1S3, SGIP1, NECTIN2, DYNLT5, ORAI1, ACKR1, FCRL6, KDM2B, OR6P1, IGSF9, GATC, CD1D, RHOF, CADM3, SIRT4, KCNJ9, OR10X1, OR6N1, PVR, KIRREL1, APOE, MORN3, OR6N2, OR10Z1, CACHD1, INSL5, RAVER2, CFAP45, TAGLN2, COQ5, APCS, SRSF9, OR10J1, TOMM40, UNC119B, OR6K6, ANGPTL3, ATG4C, MLEC, GCN1, SPPL3, RNF10, OR6K3, IFI16, SETD1B, FCRL1, OR10T2, LEPR, SLAMF1, EFCAB7, GADD45A, PYHIN1, OR10J5, DYNLL1, CLPTM1

Column: 12864_2026_12878_MOESM1_ESM.xlsx-TS9-Unnamed_8
Genes (108): SLAMF8, ORAI1, CD1A, PVR, CLPTM1, DYNLT5, DNAJC6, GATC, CD84, FCRL3, OR10J5, BICDL1, OASL, GADD45A, PEA15, APOC2, MLEC, OR6N1, ZNF225, CD1C, RAVER2, FCRL6, OR6Y1, OR10Z1, PXN, CRP, FCRL4, ACADS, FNDC3A, COX6A1, CLASRP, SIRT4, LEPR, GCN1, APCS, CADM3, CABP1, CD1D, OR10T2, OR10J1, UNC119B, FCER1A, APOC4, DUSP23, TOMM40, DYNLL1, ACKR1, SIAH2, RHOF, KCNJ9, LEPROT, KDM2B, CD1E, IGSF9, OR6K6, APOE, OR10K2, AK4, TAGLN2, HNF1A, CD1B, FCRL2, PDE4B, CAMKK2, C12orf43, PYHIN1, IGSF8, COQ5, IFI16, STAB2, MORN3, SGIP1, OR6P1, OR10X1, P2RX7, AIM2, ANGPTL3, EFCAB7, ATG4C, OR6K3, INSL5, FCRL1, TRAPPC6A, BLOC1S3, NKPD1, P2RX4, RNF10, VOPP1, PAH, SLAMF9, PSMD9, SLAMF6, APOC1, NECTIN2, OR6N2, KIRREL1, MNDA, SPPL3, SETD1B, SLAMF1, POP5, TRPM4, PIGM, CFAP45, KCNJ10, CACHD1, ASCL1, SRSF9
